Paper: PMC11493966
Source: Rummagene, which extracts columns of genes from supplementary tables. Genes are given as human symbols even where the study used another organism, and not in the table's order.

Column: 42003_2024_7072_MOESM5_ESM.xlsx-Fig7A-01-pathway_name
Genes (22): CALCR, CRYGC, EDA, EGF, GRN, HGF, IGF1, IL1A, IL6, KIT, MIF, NAMPT, NPY, PROS1, PTN, RNASE2, SPP1, TNF, TNFSF10, TNFSF11, TNFSF12, VEGFA

Column: 42003_2024_7072_MOESM5_ESM.xlsx-Fig7A-02-pathway_name
Genes (20): CALCR, CRYGC, EDA, EGF, GRN, HGF, IGF1, IL1A, KIT, MIF, NAMPT, NPY, PROS1, PTN, RNASE2, SPP1, TNF, TNFSF10, TNFSF12, VEGFA

Column: 42003_2024_7072_MOESM6_ESM.xlsx-S_Fig1D-02-pathway_name
Genes (19): CALCR, CRYGC, EDA, EGF, GRN, HGF, IGF1, IL1A, IL6, MIF, NAMPT, NPY, PROS1, PTN, RNASE2, SPP1, TNF, TNFSF11, TNFSF12
